Paper: PMC11340588
Gene lists read by software from the paper's tables and supplementary files (Rummagene). Names were converted to human gene symbols, whatever the organism studied; row order is not kept.

Column: mmc1.docx-9-Group
Genes (6): AANAT, ASMT, DBH, DDC, HDC, PNMT

Column: mmc1.docx-10-Brain_regions
Genes (7): CP, CYP27A1, HP, JUP, KDM5D, MB, TH
